Paper: PMC12634670
Source: Rummagene, which extracts columns of genes from supplementary tables. Genes are given as human symbols even where the study used another organism, and not in the table's order.

Column: 41467_2025_62721_MOESM3_ESM.xlsx-Metabolite_Association_SLC_Long-Gene
Genes (379): SLC2A1, SLC30A2, SLC5A7, SLC39A9, SLC38A6, SLC26A6, SLC44A2, SLC25A47, SLCO6A1, SLC16A11, SLC29A2, SLC4A3, SLC7A3, SLC25A48, SLC6A15, SLC5A8, SLC4A8, SLC27A5, SLC25A23, SLC25A18, SLC35A4, SLC8A3, SLC25A24, SLC9A5, SLC41A1, SLC6A6, SLC22A9, SLC7A9, SLC25A45, SLC4A4, SLC47A1, SLCO1B3, SLC16A2, SLC34A2, SLC30A10, SLC5A6, SLC15A2, SLC12A3, SLC22A10, SLC4A5, SLC35E1, SLC39A2, SLC30A8, SLC4A1, SLC36A2, SLC40A1, SLC17A3, SLC33A1, SLC4A9, SLC39A3, SLC35A1, SLC17A5, SLC38A1, SLC35B1, SLC46A3, SLC6A9, SLC39A14, SLC30A5, SLC51A, SLC12A5, SLC26A1, SLC18A2, SLCO1C1, SLCO2A1, SLC27A6, SLC35A3, SLC10A7, SLC9A2, SLC4A2, SLC37A4, SLC25A51, SLC24A4, SLC8B1, SLC35F6, SLC12A2, SLC22A5, SLCO5A1, SLCO1A2, SLC35F3, SLC9A7, SLC23A1, SLC12A8, SLC7A5, SLC38A2, SLC26A9, SLC35G3, SLC6A20, SLC48A1, SLC8A2, SLC1A4, SLC44A5, SLC2A2, SLC30A3, SLC25A2, SLC10A5, SLC2A3, SLC25A5, SLC23A3, SLC2A12, SLC7A6OS, SLC4A10, SLC35G2, SLC25A21, SLC25A19, SLC9C1, SLC25A11, SLC10A4, SLC7A14, SLC25A6, SLC10A1, SLC25A4, SLC6A11, SLC28A2, SLC44A3, SLC16A9, SLC16A3, SLC35D3, SLC7A10, SLC6A12, SLC26A3, SLC35B4, SLC52A3, SLC9A9, SLC35F1, SLC2A8, SLC16A10, SLC25A31, SLC7A7, SLC2A5, SLC35H1, SLC39A4, SLC38A5, SLC25A35, SLC4A11, SLC2A9, SLC12A4, SLC25A34, SLC5A11, SLC36A3, SLC16A4, SLC35G6, SLC25A28, SLCO4C1, SLC9A1, SLC25A41, SLC3A1, SLC39A5, SLC27A1, SLC5A1, SLC35E4, SLC22A17, SLC46A1, SLC44A1, SLC1A6, SLC25A32, SLC29A3, SLC35D2, SLC25A43, SLC22A13, SLC26A11, SLCO4A1, SLC41A3, SLC22A15, SLC15A4, SLC43A3, SLC10A6, SLC26A7, SLC38A7, SLC2A11, SLC41A2, SLC26A5, SLC22A8, SLC3A2, SLC25A13, SLC39A8, SLC2A4RG, SLC5A9, SLC7A1, SLC13A2, SLC38A8, SLC5A4, SLC30A9, SLC35F5, SLC19A2, SLC5A5, SLC7A6, SLC14A1, SLC31A1, SLC17A4, SLC37A3, SLC29A1, SLC22A2, SLC44A4, SLC31A2, SLC7A2, SLC43A2, SLC30A7, SLC36A4, SLC35C1, SLC25A38, SLCO2B1, SLC6A5, SLC6A8, SLC25A27, SLC36A1, SLC5A10, SLC25A44, SLC22A31, SLC39A7, SLC28A3, SLC17A6, SLC34A1, SLC12A7, SLC22A23, SLC52A2, SLC38A9, SLC25A53, SLC25A42, SLC9A8, SLC35B2, SLC5A2, SLC2A7, SLC8A1, SLC9B2, SLC24A3, SLCO1B1, SLC6A16, SLC35E3, SLC39A13, SLC22A1, SLC9B1, SLC2A4, SLC29A4, SLC46A2, SLC35G1, SLC35D1, SLC18A3, SLC27A2, SLC18B1, SLC35A2, SLC17A9, SLC38A10, SLC13A5, SLC22A16, SLC35A5, SLC6A17, SLC12A6, SLC37A2, SLC19A3, SLC6A13, SLC35F4, SLC30A1, SLC25A37, SLC25A17, SLC47A2, SLC2A10, SLC22A4, SLC25A40, SLC45A2, SLC9A6, SLC11A1, SLC1A7, SLC20A2, SLC25A22, SLC6A4, SLC16A5, SLC25A29, SLC6A19, SLC25A15, SLCO3A1, SLC17A8, SLC15A1, SLC39A1, SLC38A3, SLC50A1, SLC5A12, SLC18A1, SLC14A2, SLC2A14, SLC51B, SLC39A10, SLC30A4, SLC10A2, SLC26A8, SLC35F2, SLC1A3, SLC22A11, SLC27A4, SLC25A36, SLC6A3, SLC26A2, SLC25A1, SLC25A39, SLC37A1, SLC43A1, SLC7A4, SLC2A13, SLC38A4, SLC38A11, SLC30A6, SLC26A4, SLC25A16, SLC25A30, SLC25A14, SLC1A5, SLC4A7, SLC17A2, SLC22A12, SLC13A3, SLC7A11, SLC27A3, SLC22A14, SLC34A3, SLC17A7, SLC25A52, SLC6A18, SLC52A1, SLC45A4, SLC25A46, SLC22A24, SLC2A6, SLC25A26, SLC24A1, SLC39A11, SLC15A5, SLC45A1, SLC39A12, SLC10A3, SLC25A10, SLC16A13, SLC22A6, SLC12A1, SLC25A33, SLC25A3, SLC9A3, SLC22A3, SLC9C2, SLC22A7, SLC11A2, SLC24A2, SLC7A13, SLC15A3, SLC25A12, SLC22A25, SLC24A5, SLC13A4, SLC19A1, SLC67A1, SLC4A1AP, SLC6A14, SLC25A20, SLC35G5, SLC20A1, NHERF2, SLC16A1, SLC16A6, SLC39A6, SLC45A3, SLC28A1, SLC16A8, SLC1A1, SLC23A2, SLC6A7, SLC13A1, SLC16A12, SLC6A1, SLC1A2, SLC16A7, SLC6A2, SLC35B3, SLC12A9, SLC25A25, SLC9A4, SLC7A8, SLC17A1, NHERF1, SLC16A14, SLC32A1, SLC35E2B
